Paper: PMC11374467
Source: Rummagene, which extracts columns of genes from supplementary tables. Genes are given as human symbols even where the study used another organism, and not in the table's order.

Column: nihms-2016300.nxml-Table_1-Affected_gene
Genes (5): PTDSS1, TAFAZZIN, STARD7, AGK, PISD
